Paper: PMC7653798
Gene lists read by software from the paper's tables and supplementary files (Rummagene). Names were converted to human gene symbols, whatever the organism studied; row order is not kept.

Column: CTM2-10-e201-s002.xlsx-工作表1-Unnamed_8
Caption: Supporting information  Click here for additional data file
Genes (64): AFAP1L2, AMER3, APOBEC3G, ATP6V0D2, ATP7B, BMP5, CALB1, CCDC190, CD1E, CFAP46, CHD9, CNN3, CPED1, CSPP1, CYP2E1, DDX60, DIRAS3, DNAH11, DPP4, ECM2, EDNRB, FBXO9, FGFBP1, FXYD1, FZD1, GFPT2, GPR160, GRAMD2B, GRIK2, HERC6, HLA-DQA1, HPGD, IL15, IL1B, INSIG1, JADE1, JAZF1, KNL1, MAMDC2, MFSD2A, OCLN, OSBPL6, PDZK1, PIGA, PLA2R1, RADX, RGS16, RNASE6, RTKN2, SLC13A4, SLC46A3, STARD4, SULF2, SULT1B1, SYCP2, TEX38, TLR5, TNFRSF11B, TNFRSF19, TRIM36, TSLP, TSPAN12, ZNF343, ZNF365

Column: CTM2-10-e201-s002.xlsx-工作表1-Unnamed_18
Caption: Supporting information  Click here for additional data file
Genes (112): ABCA3, ADAMTS17, ADAMTS3, APOBEC3G, ARNT2, ASH1L, ATP6V0D2, ATP6V0E2, ATP6V1C1, AVPR1A, BCL11A, BLTP3B, BMP8A, BTG2, C20orf173, CATSPERB, CDK14, CDK2AP1, CERKL, CFAP20DC, CFAP418, CHD4, CLCN6, CLDN11, CLK1, CMTM2, CNN3, CNOT10, COBL, COL4A3, CPXM2, CSGALNACT1, CTNNB1, DCTN1, DEPDC1, DLGAP4, DMAC2L, DPY19L4, EDNRA, EGFLAM, EHHADH, ELAPOR1, ERBIN, EXOSC10, EYA4, FAS, GABRG3, GREB1L, GUCY2C, HECW2, HEPHL1, HMGCS1, HMMR, IDI1, INPP4B, JAKMIP2, JAZF1, KANSL1, KHDC1, KIF20B, KIF26B, KLHL1, LCT, LETM2, LRCH1, MAMDC2, MBNL3, MMP20, MYO9A, NAB1, NBEA, NCMAP, NDUFB6, NEDD9, NF1, NLRC5, NR2C2, OGFRL1, PAK3, PBX4, PCNX1, PIGA, PLCE1, PRICKLE1, PRKAG2, PRKCE, PRKCQ, PTPRE, RBMS3, RIMBP2, SIK3, SIPA1L1, SLC22A15, SNAP25, SNRK, SPON1, SPTY2D1, STPG3, SYT13, TGFA, TMC3, TMEM132D, TPT1, TTN, UPK3B, USH2A, UTY, UVSSA, WNT2, ZC3H6, ZMIZ1, ZMPSTE24
